Paper: PMC10819103
Source: Rummagene, which extracts columns of genes from supplementary tables. Genes are given as human symbols even where the study used another organism, and not in the table's order.

Column: CTM2-14-e1556-s013.xlsm-Sheet1-Supplementary_Table_2_Gene_list_of_the_cancer_panel_containing_605_cancer-related_genes
Genes (87): ABL1, ABL2, ABRAXAS1, ACVR1, ACVR1B, ADGRA2, AGO2, AKT1, AKT2, AKT3, ALK, ALOX12B, AMER1, ANKRD11, APC, AR, ARAF, ARFRP1, ARID1A, ARID1B, ARID2, ARID5B, ASXL1, ASXL2, ATM, ATR, ATRX, AURKA, AURKB, AXIN1, AXIN2, AXL, B2M, BABAM1, BAP1, BARD1, BBC3, BCL10, BCL2, BCL2L1, BCL2L11, BCL2L2, BCL6, BCOR, BCORL1, BCR, BIRC3, BLM, BMPR1A, BRAF, BRCA1, BRCA2, BRD4, BRIP1, BTG1, BTG2, BTK, CALR, CARD11, PTPRS, RAD50, RAF1, RECQL4, RIT1, RRAS, RYBP, SESN1, SH2D1A, SLIT2, SLX4, SMAD2, SMAD3, SMAD4, SPOP, SRC, SRSF2, STAG2, STAT3, STAT4, STAT5A, TMEM127, TMPRSS2, TNFAIP3, TNFRSF14, TOP1, VEGFA, ZBTB2

Column: CTM2-14-e1556-s013.xlsm-Sheet1-Unnamed_1
Genes (86): ABCC1, ABCC2, ABCC4, ABCG2, CARM1, CASP8, CBFB, CBL, CCND1, CCND2, CCND3, CCNE1, CCNQ, CD22, CD274, CD276, CD70, CD74, CD79A, CD79B, CDC42, CDC73, CDH1, CDK12, CDK4, CDK6, CDK8, CDKN1A, CDKN1B, CDKN2A, CDKN2B, CDKN2C, CEBPA, CENPA, CHD2, CHD4, CHEK1, CHEK2, CIC, CREBBP, CRKL, CRLF2, CSDE1, CSF1R, CSF3R, CTCF, CTLA4, CTNNA1, CTNNB1, CUL3, CUL4A, CXCR4, CYLD, CYP17A1, CYSLTR2, DAXX, DCUN1D1, DDR1, DDR2, DICER1, DIS3, DNAJB1, DNMT1, DNMT3A, LRP2, MTHFR, NOS3, PIK3CA, PTEN, PTPRT, RAD51, RANBP2, REL, RNF43, RRAS2, SDC4, SESN2, SHOC2, SPRED1, TSC1, TSC2, TSHR, TYRO3, U2AF1, ZFHX3, ZNF703

Column: CTM2-14-e1556-s013.xlsm-Sheet1-Unnamed_2
Genes (86): DNMT3B, DOT1L, DROSHA, DUSP4, E2F3, EED, EGFL7, EGFR, EIF1AX, EIF4A2, EIF4E, ELF3, ELOC, EMSY, EP300, EPAS1, EPCAM, EPHA3, EPHA5, EPHA7, EPHB1, EPHB4, ERBB2, ERBB3, ERBB4, ERCC2, ERCC3, ERCC4, ERCC5, ERF, ERG, ERRFI1, ESR1, ETV1, ETV4, ETV5, ETV6, EWSR1, EZH1, EZH2, EZR, FANCA, FANCC, FANCD2, FANCE, FANCF, FANCG, FANCL, FAS, FAT1, FBXW7, FGF10, FGF12, FGF14, FGF19, FGF23, FGF3, FGF4, FGF6, QKI, RAD51B, RARA, RET, ROS1, RSPO2, SDHA, SESN3, SHQ1, SPTA1, STAT5B, STK11, STK40, SUFU, SUZ12, TENT5C, TOP2A, TP53, TP53BP1, TP63, TPMT, TYMS, UGT1A1, UGT1A7, UMPS, WHR1, ZNF217

Column: CTM2-14-e1556-s013.xlsm-Sheet1-Unnamed_3
Genes (86): COMT, COP1, CSDE1, CTNNB1, CYP2B6, CYP2C19, ESR2, FGFR1, FGFR2, FGFR3, FGFR4, FH, FLCN, FLT1, FLT3, FLT4, FOXA1, FOXL2, FOXO1, FOXP1, FRS2, FUBP1, FYN, GABRA6, GATA1, GATA2, GATA3, GATA4, GATA6, GID4, GLI1, GNA11, GNA13, GNAQ, GNAS, GPS2, GREM1, GRIN2A, GRM3, GSK3B, H1-2, H2BC5, H3-3A, H3-3B, H3-4, H3-5, H3C1, H3C10, H3C11, H3C12, H3C13, H3C14, H3C2, H3C3, H3C4, H3C6, H3C7, H3C8, HDAC1, HGF, HLA-A, HLA-B, HNF1A, HOXB13, HRAS, HSD3B1, HSP90AA1, POLR1G, PTGS2, RAB35, RAD51C, RASA1, RPS6KA4, RTEL1, SDHAF2, SETD2, SLC19A1, SLC22A2, SLC34A2, SLCO1B3, SMARCA4, SMARCB1, SMARCD1, SMO, SMYD3, SOD2

Column: CTM2-14-e1556-s013.xlsm-Sheet1-Unnamed_4
Genes (86): FCGR3A, GSTP1, ICOSLG, ID3, IDH1, IDH2, IFNGR1, IGF1, IGF1R, IGF2, IKBKE, IKZF1, IL10, IL7R, INHA, INHBA, INPP4A, INPP4B, INPPL1, INSR, IRF2, IRF4, IRS1, IRS2, JAK1, JAK2, JAK3, JUN, KAT6A, KDM5A, KDM5C, KDM6A, KDR, KEAP1, KEL, KIT, KLF4, KLHL6, KMT2A, KMT2B, KMT2C, KMT2D, KMT5A, KNSTRN, KRAS, LATS1, LATS2, LMO1, LRP1B, LTK, LYN, LZTR1, MAF, MAGI2, MALT1, MAP2K1, MAP2K2, MAP2K4, MAP3K1, MAP3K13, MAP3K14, MAPK1, RAC1, RAD51D, RB1, RHEB, RPS6KB2, RUNX1, SDHB, SF3B1, SOX2, SYK, TAF1, TAP1, TAP2, TBX3, TCF3, TCF7L2, TEK, TRAF2, TRAF7, UGT1A1, UPF1, VEGFA, VHL, VTCN1

Column: CTM2-14-e1556-s013.xlsm-Sheet1-Unnamed_5
Genes (86): CYP2C8, CYP2D6, CYP3A4, CYP3A5, DPYD, ERCC1, ERCC2, ESR1, FGFR4, GGH, MAPK3, MAPKAP1, MAX, MCL1, MDC1, MDM2, MDM4, MED12, MEF2B, MEN1, MERTK, MET, MGA, MITF, MKNK1, MLH1, MPL, MRE11, MSH2, MSH3, MSH6, MSI1, MSI2, MST1, MST1R, MTAP, MTOR, MUTYH, MYB, MYC, MYCL, MYCN, MYD88, MYOD1, NBN, NCOA3, NCOR1, NEGR1, NF1, NF2, NFE2L2, NFKBIA, NKX2-1, NKX3-1, NOTCH1, NOTCH2, NOTCH3, NOTCH4, NPM1, NRAS, NSD1, NSD2, NSD3, NT5C2, NTHL1, NTRK1, NTRK2, NTRK3, NUF2, NUP93, RAC2, RAD52, RBM10, RHOA, RPTOR, RUNX1T1, SDHC, SGK1, SNCAIP, SOCS1, SOS1, SOX10, SOX17, SOX9, TOP1, TP53

Column: CTM2-14-e1556-s013.xlsm-Sheet1-Unnamed_6
Genes (85): CCN6, GATA3, GSTM3, NUTM1, P2RY8, PAK1, PAK3, PAK5, PALB2, PARP1, PARP2, PARP3, PAX5, PAX8, PBRM1, PDCD1, PDCD1LG2, PDGFRA, PDGFRB, PDK1, PDPK1, PGR, PHOX2B, PIK3C2B, PIK3C2G, PIK3C3, PIK3CA, PIK3CB, PIK3CD, PIK3CG, PIK3R1, PIK3R2, PIK3R3, PIM1, PLCG2, PLK2, PMAIP1, PMS1, PMS2, PNRC1, POLD1, POLE, PPARG, PPM1D, PPP2R1A, PPP2R2A, PPP4R2, PPP6C, PRDM1, PRDM14, PREX2, PRKAR1A, PRKCI, PRKD1, PRKDC, PRKN, PRSS8, PTCH1, PTEN, PTP4A1, PTPN11, PTPRD, PTPRO, RAD21, RAD54L, RECQL, RICTOR, RRAGC, RXRA, SDHD, SH2B3, SPEN, TERT, TET1, TET2, TGFBR1, TGFBR2, TIPARP, WT1, WWTR1, XIAP, XPO1, XRCC2, YAP1, YES1
